Paper: PMC10713453 (part 1 of 2)
Gene lists read by software from the paper's tables and supplementary files (Rummagene). Names were converted to human gene symbols, whatever the organism studied; row order is not kept.

Column: 41587_2023_1747_MOESM3_ESM.xls-ABs_table-gene_ID
Caption: reference map, we applied 4i covering a timecourse of human retinal organoid development (6, **1**)  Overview of 4i experiments
Genes (56): ACTB, AIPL1, ATP1A1, BSN, CALB1, CALR, CCNE1, CDH2, CHRNA7, COL2A1, CTBP2, CTNNB1, DDX6, DNM1, EGFR, EOMES, EPHB2, GFAP, GLRA2, GPHN, GRIA2, GRIA4, HES1, HSPD1, IFT38, IMPDH1, KCNJ10, MAP2, MAPT, MKI67, NES, NEUROD1, NPC1, NRL, ONECUT2, OPN1LW, OPN1SW, PAX6, PCNA, POU4F2, PRKCA, RB1, RBFOX3, RCVRN, RHO, RLBP1, SLC17A7, SLC18A3, SLC32A1, SOX9, SV2A, TUBA4A, TUBB3, TUBG1, VSX2, YAP1

Column: 41587_2023_1747_MOESM3_ESM.xls-ABs_table-EnsemblID
Caption: reference map, we applied 4i covering a timecourse of human retinal organoid development (6, **1**)  Overview of 4i experiments
Genes (58): ACTB, AIPL1, ATP1A1, BSN, CALB1, CALR, CCNE1, CDH2, CHRM5, CHRNA7, COL2A1, CTBP2, CTNNB1, DDX6, DNM1L, EGFR, EOMES, EPHB2, GFAP, GLRA2, GPHN, GRIA2, GRIA4, HES1, HSPD1, IFT38, IMPDH1, KCNJ10, MAP2, MAPK1, MAPT, MKI67, NES, NEUROD1, NRL, ONECUT2, OPN1LW, OPN1SW, PAX6, PCNA, POU4F1, PRKCA, RB1, RBFOX3, RCVRN, RHO, RLBP1, SLC17A7, SLC18A3, SLC32A1, SOX9, SV2A, TBXT, TUBA4A, TUBB3, TUBG1, VSX2, YAP1

Column: 41587_2023_1747_MOESM5_ESM.xlsx-Marker_genes-gene
Caption: same cell suspension across a timecourse (6–46 weeks) of human retinal organoid development (Fig. **3**)  Cell type marker genes, accessible chromatin regions and Pando-inferred GRN
Genes (322): ACOT7, ACSL4, ANKRD33B, APBB2, APC, ARL8A, ARMC9, ARR3, ATAT1, ATL1, ATP6V1C2, BACE2, BEST1, BHLHE40, BHLHE41, BLVRB, BMP7, C14orf132, CA10, CABP5, CADPS, CAMK1D, CC2D2A, CCDC112, CCDC184, CD99, CDC42EP4, CDHR1, CEBPD, CELF4, CEP170, CFI, CHRNA3, CHRNB3, CLCN4, CLMB, CLUL1, CNGB1, CNIH2, CNTN2, CNTNAP2, COL8A1, CPEB4, CPLX4, CREB5, CREG1, CRIP2, CRISPLD1, CRYM, CSRNP3, CTBS, CTNNA2, CTSH, CYP1B1, CYP26A1, CYP27A1, DACH2, DCAF1, DCT, DCX, DHRS3, DLG4, DNER, DOK6, DPYSL3, DPYSL4, DUSP26, DUSP4, EBF1, EBF3, ECHDC2, EEF1A2, EFEMP1, EGR2, ELAVL2, ELAVL3, ELAVL4, ELN, ENPP2, EPAS1, EPS8, ESPN, ESRRG, EZR, F3, FAM107A, FAM89B, FKBP1B, FLT1, FOSB, FRZB, GABARAPL1, GAD1, GALNT1, GAP43, GDAP1L1, GEM, GJA1, GLRX, GNAO1, GNAT1, GNAT2, GNG11, GNG13, GNG3, GNGT1, GNGT2, GPC2, GPNMB, GPR143, GPR160, GPX3, GRIA4, GSN, GUCA1B, GUCA1C, HES5, HES6, HMGB3, HPCA, HSD17B2, ID1, ID3, IGFBP7, IGSF21, IMPDH1, IMPG1, IMPG2, INA, ISL1, ISYNA1, ITGAV, KCNB1, KCNB2, KIF5A, KLF7, KMT2C, KRT18, KRT8, L1CAM, LAMP5, LBH, LGALS1, LGALS3, LGALS3BP, LGI4, LHFPL6, LHX2, LHX9, LITAF, LMOD1, LPCAT1, LY6H, MAB21L2, MAK, MAOA, MAP6, MAP7, MAPT, MEF2C, MEGF9, MEIS3, MET, MFSD11, MITF, MLXIP, MPP4, MYL4, MYL9, MYRF, NAP1L3, NCCRP1, NCOR2, NDRG4, NEDD4L, NEFL, NEFM, NEUROD4, NEUROG1, NFIB, NFIX, NHERF1, NHLH2, NME4, NOS1AP, NR2E3, NR4A1, NRXN1, NUPR1, NXNL1, OAF, OC90, OLFM1, ONECUT1, ONECUT2, OTX2, PAK3, PARD3, PBX3, PCDH9, PCP4, PDE4DIP, PDE6A, PDE6G, PDPN, PEX5L, PGM2L1, PHACTR2, PHLDA1, PITPNA, PLD5, PLIN2, PLPPR1, PLPPR3, PLTP, PLXNA2, PMEL, POU2F2, POU4F2, POU6F2, PPP1R1A, PRDM8, PROM1, PROX1, PRPH, PRPH2, PRSS23, PRSS35, PTGDS, RAB31, RAB33A, RAB3A, RAB3B, RAB6B, RALYL, RAX2, RBFOX2, RBFOX3, RBP3, RD3, REEP2, REEP6, RGR, RGS10, RIMS2, RLBP1, RND3, RORA, RP1, RRAD, RS1, RTBDN, RTN1, RUNX1T1, RXRG, S100A10, SAG, SBK1, SCG5, SESN3, SFRP1, SFRP5, SH3GL2, SLC12A5, SLC16A3, SLC17A7, SLC18A2, SLC2A11, SLC38A5, SLC4A2, SLC6A6, SLC7A8, SMAD9, SNCA, SNCG, STK24, STMN4, STRIP2, SYNPR, SYT4, TACC1, TAGLN3, TFAP2A, TFAP2B, TFPI2, THRB, TIMP3, TMEM176A, TMEM176B, TMEM215, TMEM59L, TMSB15A, TNR, TOX2, TPD52L1, TPRN, TRPM1, TRPM3, TSC22D3, TSC22D4, TSHZ2, TSPAN10, TTC9B, TUBA1C, TUBA4A, TUBB4A, TYR, TYRP1, UBAP1L, VAT1, VSX1, VSX2, VTN, WIF1, XRCC4, ZC2HC1A, ZCCHC12, ZFHX3, ZFHX4, ZMIZ1, ZNF385D, ZNF503

Column: 41587_2023_1747_MOESM5_ESM.xlsx-Marker_genes-cell_type; 41587_2023_1747_MOESM5_ESM.xlsx-Marker_peaks-cell_type
Caption: same cell suspension across a timecourse (6–46 weeks) of human retinal organoid development (Fig. **3**)  Cell type marker genes, accessible chromatin regions and Pando-inferred GRN
Genes (5): ASAH1, MGAM, RPE, RTCA, TCN1

Column: 41587_2023_1747_MOESM5_ESM.xlsx-Pando_GRN-TF
Caption: same cell suspension across a timecourse (6–46 weeks) of human retinal organoid development (Fig. **3**)  Cell type marker genes, accessible chromatin regions and Pando-inferred GRN
Genes (1303): ADNP, AEBP2, AHR, AHRR, AIRE, ALX1, ALX3, ALX4, AR, ARGFX, ARID1A, ARID1B, ARID2, ARID3A, ARID3B, ARID4A, ARID4B, ARID5A, ARID5B, ARNT, ARNT2, ARX, ASCL1, ASCL2, ASCL4, ASCL5, ATF1, ATF2, ATF3, ATF4, ATF5, ATF6, ATF6B, ATF7, ATMIN, ATOH1, ATOH7, ATOH8, BACH1, BACH2, BARHL2, BARX1, BARX2, BATF2, BAZ2A, BAZ2B, BBX, BCL11A, BCL11B, BCL6, BCL6B, BHLHE22, BHLHE40, BHLHE41, BMAL1, BMAL2, BNC1, BNC2, CARHSP1, CCDC88A, CDC5L, CEBPA, CEBPB, CEBPD, CEBPG, CENPB, CIC, CLOCK, CPEB1, CREB1, CREB3, CREB3L1, CREB3L2, CREB3L3, CREB3L4, CREB5, CREBL2, CREBZF, CREM, CRX, CSDC2, CSDE1, CTCF, CTCFL, CUX1, CUX2, DACH1, DACH2, DBP, DBX2, DDIT3, DEAF1, DLX1, DLX2, DLX3, DMBX1, DMRT1, DMRT2, DMRTA1, DMRTA2, DMRTC2, DMTF1, DNAJC1, DPF1, DRGX, DUXB, E2F1, E2F2, E2F3, E2F4, E2F5, E2F7, E2F8, E4F1, EBF1, EBF2, EBF3, EBF4, EGR1, EGR2, EGR3, EGR4, ELF1, ELF2, ELF4, ELK3, ELK4, EMX1, EMX2, EN1, EN2, EOMES, EPAS1, ERF, ERG, ESR1, ESR2, ESRRA, ESRRB, ESRRG, ETS1, ETS2, ETV1, ETV2, ETV3, ETV3L, ETV4, ETV5, ETV6, ETV7, EWSR1, FEV, FEZF1, FEZF2, FIGLA, FIZ1, FLI1, FOS, FOSB, FOSL1, FOSL2, FOXA1, FOXB1, FOXC1, FOXC2, FOXD1, FOXD3, FOXD4, FOXD4L1, FOXD4L3, FOXD4L5, FOXD4L6, FOXE3, FOXF1, FOXF2, FOXG1, FOXI3, FOXJ1, FOXJ2, FOXJ3, FOXK1, FOXK2, FOXL1, FOXM1, FOXN1, FOXN2, FOXN3, FOXN4, FOXO1, FOXO3, FOXO4, FOXO6, FOXP1, FOXP2, FOXP3, FOXP4, FOXQ1, FOXS1, GABPA, GATA1, GATA2, GATA3, GATA4, GATA6, GATAD2A, GATAD2B, GBX1, GBX2, GCM2, GLI1, GLI2, GLI3, GLI4, GLIS1, GLIS2, GLIS3, GMEB1, GMEB2, GRHL1, GRHL2, GSC2, GSX2, GTF3A, GZF1, HAND1, HAND2, HBP1, HDX, HES1, HES2, HES4, HES5, HES6, HES7, HESX1, HEY1, HEY2, HEYL, HHEX, HIC1, HIC2, HIF1A, HIF3A, HINFP, HIVEP1, HIVEP2, HIVEP3, HLF, HMBOX1, HMG20A, HMG20B, HMGB1, HMGB2, HMGB3, HMGXB3, HMGXB4, HMX1, HMX3, HNF1B, HNF4A, HNF4G, HOPX, HOXA1, HOXA3, HOXA4, HOXB13, HOXB2, HOXB3, HOXB4, HOXB5, HOXB6, HOXB7, HOXB8, HOXB9, HOXC4, HOXC5, HOXC6, HOXC8, HOXC9, HOXD1, HOXD4, HOXD9, HSF1, HSF2, HSF4, HSF5, HSFX1, HSFX4, ID1, ID2, ID3, ID4, IKZF2, IKZF4, IKZF5, INSM1, INSM2, IRF1, IRF2, IRF3, IRF5, IRF6, IRF7, IRF8, IRF9, IRX1, IRX2, IRX3, IRX4, IRX5, IRX6, ISL1, ISL2, JARID2, JAZF1, JDP2, JUN, JUNB, JUND, KLF10, KLF11, KLF12, KLF13, KLF15, KLF16, KLF17, KLF2, KLF3, KLF4, KLF5, KLF6, KLF7, KLF8, KLF9, KMT2C, LBX2, LCOR, LCORL, LEF1, LEUTX, LHX1, LHX2, LHX3, LHX4, LHX5, LHX8, LHX9, LIN28A, LIN28B, LMX1A, MAEL, MAF, MAFA, MAFB, MAFF, MAFG, MAFK, MAX, MAZ, MBD1, MBD2, MBD3, MBD4, MECOM, MECP2, MEF2A, MEF2B, MEF2C, MEF2D, MEIOSIN, MEIS1, MEIS2, MEIS3, MEOX1, MEOX2, MESP1, MESP2, MGA, MIER1, MIER3, MIS18BP1, MITF, MIXL1, MKX, MLX, MLXIP, MLXIPL, MNT, MSANTD3, MSC, MSGN1, MSX1, MSX2, MTA1, MTA2, MTA3, MTF1, MXD1, MXD3, MXD4, MXI1, MYB, MYBL1, MYBL2, MYC, MYCL, MYCN, MYF6, MYNN, MYOD1, MYOG, MYRF, MYRFL, MYSM1, MYT1L, MZF1, NANOG, NANOGNB, NCOA1, NCOR1, NCOR2, NEUROD1, NEUROD2, NEUROD4, NEUROD6, NEUROG1, NEUROG2, NEUROG3, NFAT5, NFATC1, NFATC2, NFATC3, NFATC4, NFE2, NFE2L1, NFE2L2, NFE2L3, NFIA, NFIB, NFIC, NFIL3, NFIX, NFKB1, NFKB2, NFYA, NFYB, NFYC, NHLH1, NHLH2, NKX2-5, NKX3-1, NKX6-1, NKX6-2, NPAS1, NPAS2, NPAS3, NPAS4, NR1D1, NR1D2, NR1H2, NR1H3, NR1H4, NR1I2, NR2C1, NR2C2, NR2E1, NR2E3, NR2F1, NR2F2, NR2F6, NR3C1, NR3C2, NR4A1, NR4A2, NR4A3, NR5A2, NR6A1, NRF1, NRL, NSD2, OLIG1, OLIG2, OLIG3, ONECUT1, ONECUT2, ONECUT3, OTP, OTX1, OTX2, OVOL2, OVOL3, PATZ1, PAX2, PAX3, PAX5, PAX6, PAX7, PAX8, PAX9, PBRM1, PBX1, PBX2, PBX3, PBX4, PEG3, PGR, PHOX2A, PHOX2B, PITX1, PITX3, PKNOX1, PKNOX2, PLAG1, PLAGL1, PLAGL2, PMS1, POU1F1, POU2F1, POU2F2, POU2F3, POU3F1, POU3F2, POU3F3, POU3F4, POU4F1, POU4F2, POU4F3, POU5F1, POU5F1B, POU5F2, POU6F1, POU6F2, PPARA, PPARD, PPARG, PRDM1, PRDM10, PRDM12, PRDM13, PRDM15, PRDM16, PRDM2, PRDM4, PRDM5, PRDM6, PRDM8, PROP1, PROX1, PROX2, PRRX1, PRRX2, PTF1A, RARA, RARB, RARG, RAX, RAX2, RBAK, RBPJ, RCOR1, RCOR2, RCOR3, REL, RELA, RELB, REPIN1, RERE, REST, RFX1, RFX2, RFX3, RFX4, RFX5, RFX6, RFX7, RFX8, RHOXF1, RHOXF2B, RLF, RORA, RORB, RORC, RREB1, RUNX1, RUNX2, RUNX3, RXRA, RXRB, RXRG, SALL1, SALL2, SALL3, SALL4, SAMD11, SATB1, SATB2, SCRT1, SCRT2, SCX, SETDB1, SETDB2, SHOX, SHOX2, SIM1, SIM2, SIX1, SIX3, SIX4, SIX5, SIX6, SKOR2, SMAD1, SMAD2, SMAD3, SMAD4, SMAD5, SMAD6, SMAD7, SMAD9, SMARCA1, SMARCC1, SMARCC2, SMARCE1, SNAI1, SNAI3, SNAPC4, SOHLH2, SOX1, SOX10, SOX11, SOX12, SOX13, SOX15, SOX17, SOX2, SOX21, SOX3, SOX30, SOX4, SOX5, SOX6, SOX7, SOX8, SOX9, SP100, SP110, SP140, SP140L, SP2, SP3, SP4, SP5, SP6, SP7, SP8, SPI1, SPIB, SPIC, SREBF1, SREBF2, SSRP1, ST18, STAT1, STAT2, STAT3, STAT4, STAT5A, STAT5B, STAT6, TADA2A, TADA2B, TAL1, TAL2, TBR1, TBX10, TBX15, TBX19, TBX2, TBX20, TBX21, TBX22, TBX3, TBX4, TBX5, TCF12, TCF15, TCF21, TCF23, TCF24, TCF3, TCF4, TCF7, TCF7L1, TCF7L2, TCFL5, TEAD1, TEAD2, TEAD3, TEAD4, TEF, TERB1, TERF1, TERF2, TFAM, TFAP2A, TFAP2B, TFAP2C, TFAP2D, TFAP2E, TFAP4, TFCP2, TFCP2L1, TFDP2, TFE3, TFEB, TFEC, TGIF1, TGIF2, THAP1, THAP10, THAP11, THAP12, THAP2, THAP3, THAP4, THAP5, THAP6, THAP7, THAP8, THAP9, THRA, THRB, TLX2, TLX3, TOX, TOX2, TOX3, TOX4, TP53, TP63, TP73, TPRX1, TRERF1, TRPS1, TSHZ1, TSHZ2, TSHZ3, TTF1, TWIST1, TWIST2, UBP1, UBTF, UNCX, USF1, USF2, USF3, VAX1, VAX2, VDR, VEZF1, VSX1, VSX2, WDHD1, WIZ, WT1, XBP1, XPA, YBX1, YBX2, YBX3, YY1, YY2, ZBED1, ZBED2, ZBED3, ZBED4, ZBED5, ZBTB1, ZBTB10, ZBTB11, ZBTB14, ZBTB16, ZBTB17, ZBTB18, ZBTB20, ZBTB21, ZBTB22, ZBTB24, ZBTB25, ZBTB26, ZBTB3, ZBTB32, ZBTB33, ZBTB34, ZBTB35, ZBTB37, ZBTB38, ZBTB39, ZBTB4, ZBTB40, ZBTB41, ZBTB42, ZBTB43, ZBTB44, ZBTB45, ZBTB46, ZBTB47, ZBTB48, ZBTB49, ZBTB5, ZBTB6, ZBTB7A, ZBTB7B, ZBTB7C, ZBTB8A, ZBTB8B, ZEB1, ZEB2, ZFAT, ZFHX2, ZFHX3, ZFHX4, ZFP1, ZFP14, ZFP2, ZFP28, ZFP3, ZFP30, ZFP37, ZFP41, ZFP57, ZFP64, ZFP69, ZFP69B, ZFP82, ZFP90, ZFP91, ZFP92, ZFPM1, ZFPM2, ZFTA, ZFX, ZFY, ZGLP1, ZHX1, ZHX2, ZHX3, ZIC1, ZIC2, ZIC3, ZIC4, ZIC5, ZIK1, ZIM2, ZKSCAN1, ZKSCAN2, ZKSCAN3, ZKSCAN4, ZKSCAN5, ZKSCAN7, ZKSCAN8, ZNF10, ZNF100, ZNF101, ZNF107, ZNF112, ZNF114, ZNF117, ZNF121, ZNF124, ZNF132, ZNF133, ZNF134, ZNF135, ZNF138, ZNF14, ZNF140, ZNF141, ZNF142, ZNF143, ZNF146, ZNF148, ZNF154, ZNF155, ZNF157, ZNF16, ZNF160, ZNF169, ZNF175, ZNF177, ZNF18, ZNF180, ZNF181, ZNF182, ZNF184, ZNF189, ZNF19, ZNF195, ZNF2, ZNF20, ZNF202, ZNF205, ZNF208, ZNF211, ZNF212, ZNF213, ZNF214, ZNF215, ZNF217, ZNF219, ZNF22, ZNF221, ZNF222, ZNF223, ZNF224, ZNF226, ZNF227, ZNF229, ZNF23, ZNF230, ZNF232, ZNF233, ZNF234, ZNF235, ZNF236, ZNF248, ZNF25, ZNF250, ZNF251, ZNF253, ZNF254, ZNF256, ZNF257, ZNF26, ZNF260, ZNF263, ZNF264, ZNF266, ZNF268, ZNF273, ZNF274, ZNF275, ZNF276, ZNF277, ZNF28, ZNF281, ZNF282, ZNF283, ZNF284, ZNF285, ZNF286A, ZNF287, ZNF292, ZNF296, ZNF3, ZNF30, ZNF300, ZNF302, ZNF304, ZNF311, ZNF316, ZNF317, ZNF319, ZNF32, ZNF320, ZNF322, ZNF324, ZNF329, ZNF333, ZNF334, ZNF335, ZNF337, ZNF33A, ZNF33B, ZNF34, ZNF343, ZNF345, ZNF347, ZNF35, ZNF350, ZNF354A, ZNF354B, ZNF354C, ZNF358, ZNF362, ZNF366, ZNF367, ZNF37A, ZNF382, ZNF383, ZNF384, ZNF385A, ZNF385D, ZNF394, ZNF396, ZNF397, ZNF398, ZNF404, ZNF407, ZNF408, ZNF41, ZNF410, ZNF415, ZNF417, ZNF420, ZNF423, ZNF426, ZNF429, ZNF43, ZNF430, ZNF431, ZNF432, ZNF433, ZNF438, ZNF439, ZNF44, ZNF440, ZNF441, ZNF442, ZNF443, ZNF444, ZNF445, ZNF446, ZNF449, ZNF45, ZNF454, ZNF460, ZNF461, ZNF462, ZNF467, ZNF468, ZNF469, ZNF470, ZNF471, ZNF473, ZNF479, ZNF48, ZNF480, ZNF483, ZNF484, ZNF486, ZNF487, ZNF490, ZNF491, ZNF492, ZNF493, ZNF496, ZNF497, ZNF500, ZNF502, ZNF506, ZNF507, ZNF510, ZNF512, ZNF512B, ZNF513, ZNF514, ZNF516, ZNF517, ZNF518A, ZNF518B, ZNF519, ZNF521, ZNF524, ZNF525, ZNF526, ZNF527, ZNF528, ZNF529, ZNF530, ZNF532, ZNF534, ZNF536, ZNF540, ZNF541, ZNF543, ZNF544, ZNF546, ZNF547, ZNF548, ZNF549, ZNF551, ZNF552, ZNF554, ZNF555, ZNF556, ZNF557, ZNF558, ZNF559, ZNF561, ZNF562, ZNF563, ZNF564, ZNF565, ZNF566, ZNF567, ZNF568, ZNF569, ZNF57, ZNF570, ZNF571, ZNF575, ZNF576, ZNF577, ZNF578, ZNF579, ZNF580, ZNF581, ZNF582, ZNF583, ZNF584, ZNF585A, ZNF585B, ZNF586, ZNF587, ZNF587B, ZNF589, ZNF592, ZNF594, ZNF595, ZNF596, ZNF597, ZNF599, ZNF600, ZNF605, ZNF606, ZNF607, ZNF610, ZNF611, ZNF613, ZNF614, ZNF615, ZNF618, ZNF621, ZNF622, ZNF623, ZNF624, ZNF625, ZNF626, ZNF627, ZNF629, ZNF630, ZNF639, ZNF641, ZNF644, ZNF646, ZNF648, ZNF649, ZNF652, ZNF653, ZNF654, ZNF655, ZNF658, ZNF66, ZNF660, ZNF664, ZNF665, ZNF667, ZNF668, ZNF669, ZNF670, ZNF671, ZNF672, ZNF674, ZNF675, ZNF676, ZNF677, ZNF678, ZNF679, ZNF680, ZNF681, ZNF682, ZNF683, ZNF687, ZNF688, ZNF689, ZNF69, ZNF692, ZNF695, ZNF696, ZNF697, ZNF699, ZNF70, ZNF700, ZNF701, ZNF704, ZNF705G, ZNF707, ZNF708, ZNF709, ZNF71, ZNF710, ZNF711, ZNF713, ZNF714, ZNF716, ZNF717, ZNF718, ZNF721, ZNF724, ZNF726, ZNF727, ZNF728, ZNF729, ZNF730, ZNF732, ZNF735, ZNF736, ZNF737, ZNF74, ZNF740, ZNF746, ZNF747, ZNF749, ZNF750, ZNF75A, ZNF75D, ZNF76, ZNF761, ZNF763, ZNF764, ZNF765, ZNF766, ZNF768, ZNF77, ZNF770, ZNF771, ZNF772, ZNF773, ZNF775, ZNF776, ZNF777, ZNF778, ZNF780A, ZNF780B, ZNF782, ZNF783, ZNF785, ZNF786, ZNF787, ZNF789, ZNF79, ZNF790, ZNF791, ZNF792, ZNF793, ZNF8, ZNF80, ZNF800, ZNF805, ZNF81, ZNF813, ZNF814, ZNF821, ZNF823, ZNF827, ZNF829, ZNF83, ZNF831, ZNF835, ZNF836, ZNF837, ZNF84, ZNF841, ZNF844, ZNF845, ZNF846, ZNF85, ZNF850, ZNF852, ZNF853, ZNF860, ZNF865, ZNF878, ZNF879, ZNF880, ZNF883, ZNF888, ZNF891, ZNF90, ZNF91, ZNF92, ZNF93, ZNF98, ZNF99, ZSCAN1, ZSCAN10, ZSCAN12, ZSCAN16, ZSCAN18, ZSCAN2, ZSCAN20, ZSCAN21, ZSCAN23, ZSCAN25, ZSCAN26, ZSCAN30, ZSCAN31, ZSCAN32, ZSCAN5A, ZSCAN9, ZXDB, ZXDC

Column: 41587_2023_1747_MOESM5_ESM.xlsx-Pando_GRN-Target
Caption: same cell suspension across a timecourse (6–46 weeks) of human retinal organoid development (Fig. **3**)  Cell type marker genes, accessible chromatin regions and Pando-inferred GRN
Genes (1985): A2M, AANAT, ABCA4, ABCA8, ABCB1, ABCB5, ABCC5, ABI3BP, ACAT2, ACKR3, ACP5, ACSL3, ACSL6, ACTA2, ACTB, ACTC1, ADAM9, ADAMTS1, ADAMTS18, ADAMTS5, ADAMTS8, ADCYAP1, ADGRG2, ADGRL4, ADIRF, ADM, AEBP1, AEN, AGAP1, AGL, AGT, AHI1, AHNAK, AIFM3, AIPL1, AK5, AKAP12, AKAP6, AKAP9, ALCAM, ALDH1A1, ALDH1A3, ALDOC, ALMS1, ALPK2, AMELX, AMER2, ANGPT1, ANGPT2, ANGPTL1, ANGPTL4, ANGPTL7, ANK2, ANK3, ANKRD33, ANKRD33B, ANKRD34B, ANKRD37, ANKRD45, ANKS1B, ANOS1, ANXA1, ANXA2, ANXA5, AOC2, AOC3, AP1S2, APBB2, APC, APCDD1, APCDD1L, APLN, APOA1, APOC1, APOE, APOLD1, APP, AQP1, AQP3, AQP4, ARC, ARHGAP11A, ARHGAP15, ARHGAP20, ARHGAP24, ARHGAP26, ARHGAP29, ARHGAP36, ARHGAP42, ARL4A, ARL4C, ARL6, ARL6IP1, ARMC3, ARMC9, ARPP21, ARR3, ARSI, ARX, ASCL1, ASCL2, ASF1B, ASPH, ASPM, ASPN, ASS1, ATF3, ATF5, ATOH7, ATP1A1, ATP1A2, ATP1A3, ATP1B1, ATP2B2, ATP2B4, ATP6V0A4, ATP6V0E1, ATP6V1C2, AZGP1, B2M, B3GAT2, B4GALNT1, B9D1, B9D2, BAALC, BACE2, BAMBI, BARHL1, BARHL2, BASP1, BBC3, BBOX1, BBS1, BBS10, BBS12, BBS2, BBS5, BBS7, BBS9, BCAN, BCAS1, BEST1, BEST2, BEX1, BHLHE22, BHLHE40, BHLHE41, BHMT, BICD1, BIRC7, BLOC1S2, BLVRB, BMP2, BMP3, BMP4, BMP5, BMP6, BMP7, BMPR1B, BNC1, BNIP3, BPIFA2, BRCA2, BRINP1, BRINP3, BTBD17, BTG2, BUB1B, C10orf90, C10orf95, C11orf87, C11orf96, C12orf75, C14orf180, C16orf89, C1QL1, C1QL2, C1QL4, C1QTNF3, C1R, C1S, C2, C20orf141, C2CD3, C3, C5orf46, C7, C8orf34, C9, CA10, CA12, CA14, CA2, CA3, CA4, CA9, CABP1, CABP2, CABP4, CABP5, CABP7, CACNA1A, CACNA1F, CACNA2D3, CACNA2D4, CACNG3, CADM1, CADM3, CADPS, CADPS2, CALB1, CALB2, CALCB, CALD1, CALM1, CALN1, CALY, CAMK2N1, CAMK4, CAPS, CASP3, CAV1, CAV2, CAVIN1, CBLN1, CBR3, CC2D2A, CCBE1, CCDC136, CCDC141, CCDC172, CCDC34, CCDC63, CCDC68, CCDC80, CCK, CCKBR, CCL2, CCL28, CCNA1, CCNA2, CCND1, CCND2, CCNO, CD151, CD163L1, CD2, CD24, CD300LG, CD302, CD44, CD59, CD63, CD81, CD9, CDC20B, CDC25B, CDC42EP1, CDC42EP4, CDC42EP5, CDCA5, CDH1, CDH11, CDH13, CDH19, CDH23, CDH6, CDH7, CDH8, CDHR1, CDK5R2, CDK6, CDKN1A, CDKN1C, CDKN2A, CDKN2C, CDKN2D, CDKN3, CDO1, CDT1, CEBPB, CEBPD, CELF4, CENPK, CENPM, CEP104, CEP120, CEP290, CEP41, CEP55, CERKL, CETP, CFAP144, CFAP276, CFAP418, CFAP95, CFB, CFH, CFI, CGNL1, CHAC1, CHCHD10, CHCHD2, CHD5, CHGA, CHGB, CHI3L1, CHI3L2, CHL1, CHM, CHODL, CHPF, CHRDL1, CHRDL2, CHRM2, CHRNA1, CHRNA2, CHRNA3, CHRNB4, CHST11, CHST7, CHST9, CHSY3, CIB2, CITED1, CITED2, CKB, CKMT1B, CLCN4, CLDN1, CLDN10, CLDN11, CLDN19, CLDN3, CLDN4, CLDN5, CLDN6, CLEC19A, CLEC4G, CLIC1, CLIC6, CLMB, CLMP, CLRN1, CLSTN2, CLTB, CLU, CLUL1, CMTM8, CNGA1, CNGA3, CNGB1, CNGB3, CNMD, CNN1, CNN3, CNNM4, CNTN2, CNTN4, CNTNAP2, COBLL1, COL10A1, COL11A1, COL11A2, COL12A1, COL14A1, COL15A1, COL18A1, COL1A1, COL1A2, COL2A1, COL3A1, COL4A1, COL4A3, COL4A4, COL5A2, COL5A3, COL6A2, COL8A1, COL8A2, COL9A1, COL9A2, COL9A3, COLEC12, COTL1, COX14, COX17, COX7A1, COXFA4L2, CP, CPAMD8, CPE, CPED1, CPLX1, CPLX2, CPLX4, CPNE4, CPVL, CPXM2, CRABP1, CRABP2, CRB1, CREB5, CREG1, CRIM1, CRISPLD1, CRMP1, CRTAC1, CRX, CRYAB, CRYBA1, CRYBB1, CRYBB3, CRYBG3, CRYGC, CRYGS, CRYM, CSF1R, CSGALNACT1, CSPG5, CSPP1, CSRP2, CST11, CTBS, CTNNA2, CTNNAL1, CTSB, CTSD, CTSH, CTSK, CTSV, CTXND1, CXCL12, CXCL13, CXCL14, CXCL2, CXCL3, CXCR4, CYB5D2, CYB5R2, CYBA, CYP1B1, CYP26A1, CYP26B1, CYP27A1, CYP2W1, CYSTM1, DAAM2, DACH2, DAPL1, DAZL, DBF4, DBI, DCAF1, DCBLD2, DCC, DCLK1, DCN, DCT, DCX, DDAH1, DDC, DDIT3, DDIT4, DDIT4L, DDR2, DEFB119, DEPDC1, DEPDC1B, DES, DHCR24, DHFR, DHRS11, DHRS2, DHRS3, DHRS7, DIO2, DIO3, DIRAS3, DKK1, DKK2, DKK3, DLC1, DLEU7, DLK1, DLL1, DLL3, DLL4, DLX1, DLX2, DMBX1, DMKN, DMRTA2, DNAJB1, DNAJC22, DNAJC3, DNER, DNTT, DOCK8, DOK5, DOK6, DPP10, DPP6, DPYSL3, DRAM2, DRD2, DRD4, DSP, DST, DUSP1, DUSP2, DUSP26, DUSP4, DUSP5, DUSP6, E2F1, EBF1, EBF2, EBF3, ECE1, ECEL1, ECHDC2, EDIL3, EDN1, EDN2, EDNRB, EEF1A2, EEF1D, EFEMP1, EFNA1, EFNA5, EFNB1, EFNB2, EFR3A, EGFL6, EGFL7, EGFLAM, EGFR, EGLN3, EGR1, EGR2, EGR3, EGR4, EIF4EBP1, ELAVL2, ELAVL3, ELAVL4, ELN, ELOVL4, ELOVL5, ELSPBP1, EMB, EMP1, EMP2, EMP3, EMX1, EMX2, EN1, ENC1, ENHO, ENO1, ENO2, ENPP2, ENTHD1, EOMES, EPAS1, EPCAM, EPHB1, EPHB2, EPHX1, EPYC, ERBB4, ERCC6, ERICH5, ERMN, ERO1A, ESAM, ESCO2, ESM1, ESPN, ESRRB, ESRRG, ETNPPL, ETS1, ETV3L, EVA1C, EYS, EZR, F3, FABP3, FABP5, FABP7, FAM107A, FAM131C, FAM135B, FAM161A, FAM162A, FAM180B, FAM181A, FAM181B, FAM43A, FAM89A, FAR2, FBLN1, FBLN2, FBLN5, FBN1, FBN2, FBXO2, FBXO32, FBXO5, FCER1G, FCGRT, FCN1, FDFT1, FERMT3, FEZ1, FEZF1, FEZF2, FGF1, FGF12, FGF13, FGF14, FGF18, FGF19, FGF5, FGF8, FGFBP2, FGFBP3, FGFR1, FGFR2, FHIT, FHL1, FIBCD1, FIBIN, FILIP1L, FJX1, FLNA, FLRT2, FLRT3, FLT1, FLVCR2, FMN1, FMO2, FN1, FNDC5, FOLR1, FOS, FOSB, FOSL1, FOXC1, FOXC2, FOXE3, FOXF1, FOXG1, FOXM1, FOXN4, FRMD3, FRMPD2, FRMPD4, FRZB, FSCN2, FST, FSTL1, FSTL4, FSTL5, FTH1, FTL, FXYD1, FXYD3, FXYD6, FXYD7, FYB1, FYB2, FZD5, FZD7, G0S2, G6PC2, GABBR2, GABRA1, GABRA2, GABRA4, GABRB2, GABRG2, GABRG3, GABRR1, GABRR3, GAD1, GAD2, GADD45A, GADD45B, GADD45G, GAL, GALNT10, GALNT14, GALP, GAP43, GAPDH, GAS1, GATA2, GATB, GATM, GBE1, GBX2, GCK, GCNT1, GDAP1L1, GDF10, GDF15, GDF5, GEM, GFAP, GIP, GJA1, GJB1, GJB3, GJD2, GLIS3, GLRA2, GLUL, GMPR, GNAO1, GNAT1, GNAT2, GNB1, GNB3, GNG11, GNG13, GNG2, GNG3, GNG8, GNGT1, GNGT2, GNLY, GPC3, GPC4, GPI, GPM6B, GPNMB, GPR143, GPR155, GPR160, GPR179, GPR22, GPR37, GPR85, GPR88, GPRC5A, GPRC5B, GPX3, GREM2, GRIA2, GRIA3, GRIA4, GRID2, GRIK1, GRIN2A, GRIN3A, GRK7, GRM3, GRM5, GRM6, GRM8, GSG1, GSN, GSX2, GUCA1A, GUCA1B, GUCA1C, GUCY1A2, GUCY2D, GUK1, GULP1, GYG1, H1-0, H1-2, H1-3, H1-5, H2AC20, H2AC25, H2AC6, H2AX, H3C2, H3C8, H4C3, H4C8, HAND2, HAP1, HAPLN1, HARS1, HAS2, HBD, HBEGF, HCN1, HEG1, HEPACAM, HERPUD1, HES1, HES4, HES5, HES6, HEY1, HGF, HHATL, HHIP, HIC1, HILPDA, HK2, HKDC1, HLA-B, HLA-C, HMCN1, HMGA1, HMGA2, HMGB3, HMGCS1, HMGCS2, HMOX1, HMX1, HNF4A, HNMT, HOATZ, HOMER3, HOPX, HOXA3, HOXA5, HOXB2, HOXB3, HOXB4, HOXB5, HOXB6, HOXB7, HOXB8, HOXB9, HOXC4, HOXC9, HPCA, HPGD, HPSE2, HRC, HRH1, HRK, HS3ST1, HS3ST2, HS3ST5, HS6ST3, HSD11B1, HSD17B2, HSF4, HSP90B1, HSPA12A, HSPA1A, HSPA1B, HSPA5, HSPB1, HSPB8, HTR2A, HTR2C, HTRA1, ICAM1, ID1, ID2, ID3, ID4, IDH3B, IER2, IER3, IER5L, IFI27, IFI44L, IFI6, IFITM3, IFT172, IGF1, IGFBP2, IGFBP3, IGFBP4, IGFBP5, IGFBP6, IGFBP7, IGFBPL1, IGSF21, IL13RA2, IL32, IL6, IL7R, IMPDH1, IMPG1, IMPG2, INA, INHA, INHBA, INHBB, INHBE, INSIG1, INSM1, IQGAP2, IRF1, IRF6, IRX2, IRX3, IRX4, IRX6, ISG15, ISL1, ISL2, ISM1, ISOC1, ISYNA1, ITGA6, ITGAV, ITGB8, ITIH5, ITM2A, ITM2B, ITM2C, ITPR1, JAG1, JUN, JUNB, KATNIP, KCNA1, KCNB1, KCNB2, KCNC2, KCNE4, KCNE5, KCNG1, KCNH5, KCNH6, KCNIP1, KCNIP4, KCNJ12, KCNJ13, KCNJ2, KCNJ3, KCNJ6, KCNK1, KCNK12, KCNK15, KCNMA1, KCNV2, KCTD16, KDR, KEL, KHDRBS3, KIAA0586, KIAA1755, KIF14, KIF15, KIF19, KIF20A, KIF21A, KIF22, KIF2A, KIF4A, KIF5C, KIF7, KIFC1, KIRREL3, KISS1R, KLF10, KLF4, KLF5, KLF7, KLHDC8B, KLHL35, KLHL7, KLHL8, KLK1, KLK11, KNL1, KNSTRN, KPNA2, KRT18, KRT19, KRT7, KRT8, L1CAM, LAMA4, LAMB4, LAMP5, LANCL3, LAPTM4B, LBH, LCA5, LDB3, LDHA, LEFTY2, LEMD1, LGALS1, LGALS3, LGALS3BP, LGI1, LGI4, LHFPL2, LHFPL6, LHX1, LHX2, LHX3, LHX4, LHX9, LIF, LIM2, LIMA1, LIMCH1, LIMD2, LIN7A, LIPC, LITAF, LIX1, LMCD1, LMNA, LMNB1, LMO1, LMO2, LMO3, LMO4, LMOD1, LMX1A, LNP1, LOX, LOXL1, LPCAT1, LPL, LRAT, LRMDA, LRP1B, LRPAP1, LRRC17, LRRC38, LRRC39, LRRC3B, LRRC4C, LRRC75A, LRRN3, LRTM1, LSAMP, LST1, LTBP1, LTBP3, LUM, LUZP2, LY6H, LY96, LYPD1, LYPD6B, MAB21L2, MAD2L1, MAF, MAFB, MAFF, MAK, MAN1C1, MAOA, MAOB, MAP1B, MAP1LC3A, MAP2, MAP3K19, MAP3K7CL, MAP4, MAP4K1, MAP7D2, MAPT, MASP1, MATK, MATN2, MBP, MCAM, MCC, MCF2, MCM10, MCM3, MCTP2, MDFI, MDGA2, MDK, MDM2, ME1, MECOM, MEF2C, MEGF11, MEGF9, MEIS2, MELK, MEOX2, MERTK, MEST, MET, METRN, MFAP2, MFAP3L, MFAP4, MFAP5, MFRP, MFSD11, MGARP, MGAT4C, MGLL, MGP, MGST1, MIS18BP1, MITF, MKKS, MLANA, MLC1, MLLT11, MLXIP, MMP2, MMP9, MND1, MNDA, MOB3B, MOXD1, MPP4, MPPED2, MPZL2, MRC2, MRLN, MROH8, MSMO1, MSTN, MSX2, MT1A, MT1E, MT1G, MT1M, MT2A, MT3, MTHFD2, MTTP, MXD3, MXRA5, MYB, MYBL1, MYBL2, MYC, MYH11, MYL4, MYL9, MYLIP, MYLK, MYO10, MYO3B, MYO7A, MYOC, MYOCD, MYOT, MYRF, MYRIP, MYT1L, NANOS1, NAP1L1, NAP1L3, NAV1, NAV2, NAV3, NBEA, NBL1, NCAN, NCAPG, NCAPH, NCCRP1, NCKAP5, NDNF, NDP, NDRG1, NDST3, NECAB1, NECAB2, NECTIN4, NEDD4L, NEFL, NEFM, NEGR1, NELL1, NELL2, NES, NETO1, NETO2, NEUROD1, NEUROD2, NEUROD4, NEUROD6, NEUROG1, NEUROG2, NEUROG3, NFATC2, NFIA, NFIB, NFIX, NFKBIA, NFKBIZ, NGF, NGFR, NHERF1, NHLH1, NHLH2, NID1, NID2, NKAIN1, NKAIN3, NKAIN4, NKX2-5, NKX6-1, NKX6-2, NMB, NME1, NMNAT1, NMNAT2, NMRK2, NMU, NNAT, NOG, NOL3, NOS1, NOVA1, NOX4, NPC2, NPFFR1, NPHP4, NPNT, NPPA, NPPB, NPPC, NPTX1, NPTX2, NPVF, NPW, NQO1, NR0B1, NR0B2, NR1H4, NR2E3, NR2F1, NR2F2, NR4A1, NR4A2, NR4A3, NRL, NRN1, NRP1, NRP2, NRXN1, NT5E, NTF3, NTM, NTNG1, NTRK1, NTRK2, NTRK3, NTS, NUDT4, NXNL1, NXPH1, NXPH4, OAF, OBSL1, OC90, OFD1, OLFM1, OLFM3, OLFML3, OLIG2, ONECUT1, ONECUT2, ONECUT3, OPN1LW, OPN1MW, OPN1SW, OPTC, OR51E2, OSBP2, OSGIN1, OTX2, P2RX2, P2RX3, P2RY14, P2RY6, P3H2, P4HA1, P4HA2, PAK5, PALMD, PAMR1, PAPPA, PAPPA2, PARD6B, PARM1, PARPBP, PAX2, PAX3, PAX5, PAX6, PAX8, PBK, PBX3, PCBP4, PCDH11X, PCDH15, PCDH17, PCDH19, PCDH7, PCDH8, PCDH9, PCLAF, PCLO, PCOLCE2, PCP2, PCP4, PCP4L1, PCSK1N, PCSK2, PDC, PDE11A, PDE1A, PDE4B, PDE6A, PDE6B, PDE6C, PDE6D, PDE6G, PDE6H, PDGFD, PDGFRA, PDGFRB, PDLIM3, PDLIM4, PDPN, PDZRN3, PDZRN4, PEG10, PERP, PEX5L, PFKP, PGAM2, PGF, PGK1, PGM2L1, PHACTR1, PHACTR2, PHGDH, PHLDA1, PHLDA2, PHLDA3, PHOX2A, PHOX2B, PID1, PIF1, PIK3CG, PIK3R1, PIP5K1B, PITPNM3, PITX1, PKD2L1, PKDCC, PKM, PLA2G4A, PLA2G5, PLAT, PLAU, PLAUR, PLCE1, PLCXD3, PLD4, PLD5, PLEK2, PLEKHA1, PLEKHB1, PLIN2, PLK1, PLK2, PLP1, PLPP3, PLPPR1, PLS3, PLTP, PLXDC1, PLXNA2, PMAIP1, PMEL, PMEPA1, PMP2, PMP22, PNCK, PNLIPRP3, POC1B, POMC, PON2, POSTN, POU2AF1, POU2F2, POU3F3, POU4F1, POU4F2, POU5F1B, POU6F2, PPA1, PPEF2, PPIC, PPIF, PPM1J, PPP1R14A, PPP1R14C, PPP1R15A, PPP1R17, PPP1R1A, PPP1R1B, PPP1R27, PPP2R2B, PPP4R4, PRC1, PRCD, PRDM1, PRDM13, PRDM8, PRDX1, PRELP, PRKCA, PRKCB, PRL, PROM1, PROX1, PRPF3, PRPF31, PRPF8, PRPH, PRPH2, PRR11, PRR16, PRRX1, PRSS23, PRSS33, PRSS35, PRSS56, PRUNE2, PSAP, PSAT1, PTF1A, PTGDS, PTGER3, PTGR1, PTH2, PTHLH, PTN, PTP4A3, PTPRC, PTPRE, PTPRT, PTPRZ1, PTTG1, PTX3, PVALB, PYGL, PYY, QDPR, RAB13, RAB25, RAB27A, RAB28, RAB31, RAB38, RAB3A, RAB3B, RAB41, RAC2, RACGAP1, RALYL, RAMP1, RAMP2, RANBP3L, RARRES1, RARRES2, RASD1, RASGRF1, RASGRP1, RASSF2, RASSF6, RAX, RAX2, RBFOX1, RBFOX2, RBFOX3, RBM47, RBMS1, RBMS3, RBP1, RBP3, RBP4, RBPMS, RCAN1, RCAN2, RCOR2, RCVRN, RD3, RD3L, RDH10, RDH12, RDH5, RDH8, REEP6, RELN, RFLNA, RFX4, RGR, RGS10, RGS16, RGS2, RGS4, RGS5, RGS6, RGS9, RHO, RHOB, RHOBTB3, RHOC, RIIAD1, RIMS1, RIMS2, RIPPLY1, RIT2, RLBP1, RNASE1, RND3, RNF128, ROBO2, ROBO3, ROGDI, ROM1, RORB, RP1, RP2, RP9, RPE65, RPGR, RPGRIP1, RPGRIP1L, RPH3A, RPRM, RPRML, RRAD, RRAGD, RRH, RS1, RSPH1, RSPO1, RSPO2, RSPO3, RTBDN, RTKN2, RTN1, RUNX1T1, RXRG, S100A1, S100A10, S100A11, S100A13, S100A16, S100A2, S100A4, S100A6, S100B, SACK1A, SAG, SAMD11, SAMD3, SAMD5, SAMD7, SAMSN1, SAPCD2, SARAF, SAT1, SCARB1, SCD, SCG2, SCG3, SCG5, SCN2A, SCN3B, SCN9A, SCO2, SCRG1, SCRT2, SDCCAG8, SDF2L1, SELENOM, SELENOP, SELENOW, SEMA3B, SEMA3C, SEMA3E, SEMA4A, SEMA5A, SEMA5B, SEMA6A, SEMA6D, SERINC5, SERPINB11, SERPINE1, SERPINE2, SERPINE3, SERPINF1, SERPING1, SERPINH1, SERPINI1, SERTAD1, SESN2, SESN3, SEZ6L, SEZ6L2, SFRP1, SFRP2, SFRP4, SFRP5, SGK1, SGMS2, SGO1, SGO2, SH3BGRL3, SH3BP5, SH3GL2, SH3GL3, SH3KBP1, SHD, SHISA3, SHISA6, SHISA8, SHOX2, SIX1, SIX3, SKA3, SKAP1, SKAP2, SLC12A1, SLC12A2, SLC12A5, SLC13A3, SLC16A1, SLC16A12, SLC16A3, SLC16A8, SLC17A6, SLC17A7, SLC17A8, SLC18A2, SLC1A3, SLC1A6, SLC1A7, SLC22A6, SLC22A8, SLC23A2, SLC24A1, SLC24A2, SLC24A4, SLC24A5, SLC26A4, SLC26A7, SLC27A2, SLC2A1, SLC2A11, SLC2A12, SLC2A3, SLC32A1, SLC35D3, SLC38A1, SLC38A11, SLC38A3, SLC38A4, SLC38A5, SLC39A12, SLC39A5, SLC3A2, SLC40A1, SLC45A2, SLC47A2, SLC4A10, SLC4A2, SLC4A4, SLC5A11, SLC5A3, SLC6A1, SLC6A13, SLC6A17, SLC6A20, SLC6A5, SLC6A6, SLC7A11, SLC7A2, SLC7A5, SLC7A8, SLIT1, SLIT2, SLITRK2, SLN, SMAD9, SMC2, SMIM1, SMIM18, SMOC1, SMPD3, SNAP25, SNAPC1, SNCA, SNCB, SNCG, SNRNP200, SNTB1, SNTG1, SOBP, SOCS1, SOCS2, SOCS3, SOD3, SOST, SOSTDC1, SOX10, SOX11, SOX2, SOX21, SOX4, SOX9, SPAG4, SPARC, SPARCL1, SPATA7, SPATS2L, SPC24, SPC25, SPHK1, SPINK4, SPNS2, SPOCD1, SPOCK1, SPOCK3, SPON1, SPON2, SPP1, SPRY1, SPRY2, SQLE, SQSTM1, SRD5A2, SRGAP1, SRPRB, SRPX, SRRM4, SSPN, SST, SSTR2, ST18, ST3GAL5, ST6GALNAC5, ST8SIA6, STAC2, STC1, STC2, STK24, STMN2, STMN4, STRA6, STRIP2, STX3, STXBP6, SULF1, SULF2, SULT1A1, SUSD2, SV2B, SV2C, SYNJ2, SYNPO, SYNPR, SYP, SYT1, SYT4, SYT6, SYT7, SYTL4, TAC1, TAC3, TAC4, TACC1, TACR1, TACR3, TAGLN, TAGLN2, TAGLN3, TAL2, TAPT1, TBR1, TBX3, TC2N, TCEAL7, TCTN1, TENM2, TENM3, TF, TFAP2A, TFAP2B, TFAP2C, TFAP2D, TFEC, TFPI, TFPI2, TGFA, TGFB2, TGIF1, TGM2, TH, THBS1, THBS4, THRB, THSD4, THSD7A, THY1, TIMP1, TIMP3, TK1, TKT, TLE4, TM4SF1, TM4SF18, TMEFF2, TMEM100, TMEM107, TMEM132A, TMEM138, TMEM158, TMEM196, TMEM215, TMEM231, TMEM237, TMEM244, TMEM37, TMEM59L, TMEM67, TMEM98, TMOD1, TMPRSS15, TMSB10, TMSB15A, TMSB4X, TNC, TNFRSF11B, TNFRSF12A, TNFRSF14, TNFRSF9, TNFSF10, TNNC1, TNNI1, TNNT1, TNR, TNXB, TOX3, TP53INP2, TPBG, TPD52, TPD52L1, TPH1, TPM1, TPM2, TPPP3, TPRN, TPT1, TRAPPC3L, TRDN, TREM1, TRH, TRIB3, TRIM47, TRIP6, TRNP1, TROAP, TRPC5OS, TRPM1, TRPM3, TSC22D1, TSC22D4, TSHZ2, TSPAN1, TSPAN10, TSPAN7, TSPAN8, TSPO, TSTD1, TTC21B, TTC29, TTC39C, TTC8, TTC9B, TTLL4, TTLL5, TTN, TTR, TTYH1, TUBA1A, TUBA1B, TUBA1C, TUBA4A, TUBB, TUBB2A, TUBB2B, TUBB4A, TUBB6, TULP1, TXNIP, TXNRD1, TYR, TYRP1, UACA, UBAP1L, UBD, UBE2S, UBE2T, UCHL1, UCP2, UNC119, UNC5B, UNCX, USH1C, USH1G, USH2A, USP2, UTRN, VAMP5, VAT1, VAT1L, VAX2, VCAN, VDR, VEGFA, VEPH1, VGF, VIM, VIPR2, VIT, VOPP1, VSIG8, VSNL1, VSTM2A, VSTM2B, VSX1, VSX2, VTN, VWA1, VWC2, VWF, WDFY4, WDR19, WDR72, WFDC1, WFDC2, WFIKKN2, WHRN, WIF1, WLS, WNT1, WNT16, WNT2B, WNT7B, WT1, WWC1, WWTR1, XRCC4, YBX3, YWHAH, ZBTB7C, ZCCHC12, ZFHX4, ZFP36, ZFP36L1, ZFP36L2, ZIC1, ZMAT3, ZNF326, ZNF367, ZNF385A, ZNF385B, ZNF423, ZNF503, ZNF513, ZNF644, ZNF804A, ZNF804B
